Paper: PMC5463169
Gene lists read by software from the paper's tables and supplementary files (Rummagene). Names were converted to human gene symbols, whatever the organism studied; row order is not kept.

Column: 5140360.f2.xlsx-Supplemental_Table_2-Unnamed_3
Genes (494): A2M, ACLY, ACOT7, ACTB, ACTBL2, ACTG1, ACTN1, ACTN2, ACTN3, ACTN4, ACTR1A, ACTR2, ACTR3, ADH5, ADIRF, ADK, AHCY, AHNAK, AHNAK2, AHSG, ALB, ALDH1A3, ALDH7A1, ALDOA, ALDOC, ANXA1, ANXA2, ANXA3, ANXA4, ANXA5, APOA1, APRT, ARID1A, ARPC2, ARPC3, ARPC4, ARPC5L, ATP5F1A, ATP5F1B, ATP5IF1, ATP5MF, ATP5PF, ATP6V1A, AUP1, BAG3, BANF1, BASP1, BLVRA, BTF3, C19orf33, C1QBP, C1orf116, CALD1, CALM1, CALML3, CALR, CALU, CANX, CAP1, CAPN1, CAPN2, CAPNS1, CAPZA1, CAPZA2, CAPZB, CASP3, CAST, CAV1, CAVIN4, CBR1, CCDC124, CCSER2, CCT2, CCT3, CCT4, CCT5, CCT7, CCT8, CD44, CD59, CD63, CDA, CDV3, CENPE, CFL1, CHD4, CKAP4, CKMT1A, CLIC1, CLTA, CLTB, CMPK1, CNOT12, COTL1, COX5A, CPOX, CS, CSPP1, CSTB, CTSB, CTSC, CTSD, CTTN, CUTA, CYB5B, CYCS, DARS1, DBI, DCTN2, DDB1, DECR1, DLD, DLST, DSTN, DYNC1H1, ECH1, EDEM1, EEA1, EEF1B2, EEF1G, EEF2, EFTUD2, EIF4A1, EIF4B, EIF4H, EIF5A, ENO1, ENSA, ERO1A, ERP29, EZR, FABP5, FASN, FAU, FDPS, FHAD1, FKBP1A, FLNA, FLNB, FSCN1, FTL, FUBP1, GANAB, GAPDH, GBF1, GCNT2, GDI1, GLO1, GLT1D1, GLUD1, GM2A, GNS, GOT2, GPI, GPX1, GRHPR, GSAP, GSS, GSTO1, GSTP1, H2BC12, H4C1, HBG2, HDGF, HDGFL2, HEXA, HK1, HLA-A, HMGA1, HMGA2, HMGB1, HMGB3, HMGN1, HMGN2, HNRNPA1, HNRNPA2B1, HNRNPAB, HNRNPC, HNRNPD, HNRNPDL, HNRNPF, HNRNPK, HNRNPM, HNRNPU, HPRT1, HSP90AA1, HSP90AB1, HSP90B1, HSPA1B, HSPA1L, HSPA4, HSPA5, HSPA6, HSPA8, HSPA9, HSPB1, HSPD1, HSPE1, HSPH1, HYOU1, IDH1, IDH3A, IL18, ILF2, IPO5, IQGAP1, ITGA2, ITGA3, ITGB1, ITGB4, IVL, JPT1, KARS1, KHSRP, KPNB1, KRT1, KRT10, KRT14, KRT15, KRT17, KRT2, KRT5, KRT6A, KRT7, KRT9, LAD1, LAMA5, LAMC2, LAMP1, LAMP2, LDHA, LDHB, LGALS1, LGALS3, LGALS7, LIMA1, LMNA, LRRFIP1, LTF, LYPLA1, MACROH2A1, MAN2B1, MANF, MAP4, MARCKS, MAT2A, MCFD2, MDH1, MDH2, MIF, MSN, MT1E, MTAP, MVP, MYH11, MYH14, MYH9, MYL6, MYO1B, NACA, NAP1L1, NEB, NEDD8, NIBAN2, NIT2, NME2, NOLC1, NPM1, NUCB1, NUCLEOLIN, NUTF2, OAS2, OAT, OCIAD2, P4HB, PAFAH1B2, PAICS, PARK7, PATJ, PCDHB14, PDAP1, PDCD5, PDIA3, PDIA4, PDIA6, PDLIM1, PDLIM7, PEA15, PEBP1, PFDN1, PFDN2, PFDN6, PFKP, PFN1, PGAM1, PGD, PGK1, PHGDH, PKLR, PKM, PLEC, PLIN3, PLS3, PMFBP1, PNP, PPA1, PPFIA2, PPFIA3, PPIA, PPIB, PPOX, PPP1CA, PPP1CC, PRDX1, PRDX2, PRDX3, PRDX5, PRDX6, PRKCSH, PSAP, PSMA1, PSMA2, PSMA3, PSMA4, PSMA5, PSMA6, PSMB1, PSMB2, PSMB3, PSMB4, PSMB5, PSMC6, PSMD2, PSMD9, PSME1, PSME2, PTBP1, PTMA, PTMS, PYGB, PYGL, PYGM, RAB10, RAB5C, RAB7A, RACK1, RAD23B, RAN, RANBP1, RAP1B, RHOA, RNH1, RO60, RPE, RPL10L, RPL13, RPL13A, RPL14, RPL15, RPL17, RPL18A, RPL24, RPL29, RPL35, RPL36, RPL4, RPL5, RPL6, RPL7, RPLP1, RPLP2, RPN1, RPN2, RPS10, RPS12, RPS13, RPS15A, RPS16, RPS18, RPS19, RPS21, RPS24, RPS28, RPS3A, RPS4X, RPS5, RPS9, RPSA, RRBP1, RTN4, S100A10, S100A11, S100A14, S100A16, S100A2, S100A6, S100A8, S100A9, SCARB2, SCP2, SEPTIN7, SERBP1, SERPINB2, SERPINB5, SFN, SFPQ, SH3BGRL3, SHMT2, SKP1, SLC25A3, SLC25A6, SLC2A1, SLC3A2, SNRPD3, SNRPE, SOD1, SP100, SPRR1B, SQOR, SRM, SRSF3, SRSF7, SSBP1, STIP1, STK11IP, STMN1, SUB1, SUMO2, SUPT6H, SYPL1, TAGLN2, TARS1, TBCA, TCP1, TERF1, TGM2, THBS1, TKT, TLN1, TMA7, TMED9, TMSB10, TMSB4X, TOP1, TPI1, TPM1, TPM2, TPM3, TPM4, TRIM37, TRIM6, TSPAN1, TUBA1A, TUBA1B, TUBA1C, TUBA3E, TUBA4A, TUBA8, TUBB, TUBB2B, TUBB3, TUBB4A, TUBB4B, TUBB6, TUFM, TXN, TXNDC17, TXNDC5, TXNRD1, TYMP, UBA1, UBAP2L, UBE2L3, UBE2V1, UBQLN1, UBQLN2, UQCRFS1, UQCRH, VAT1, VCL, VCP, VIM, VPS29, VPS33A, WARS1, WDR1, YBX1, YBX3, YWHAB, YWHAE, YWHAG, YWHAQ, YWHAZ, ZC3H11A

Column: OMCL2017-5140360.nxml--Gene
Caption: family, protein class, molecular function, biological process, cellular component, and pathway is listed in **Table 3**  List of proteins identified as differently expressed with age status and their functional classification relating to protein family, protein class, molecular function, biological process, cellular component, and pathway according to PANTHER and the GO databaseACTR3AHSGATP6V1ACALM1CCT5CDV3CLTBCOX5ADBIEEA1GBF1GSTO1GSTP1HDGFHIST1H2BKHMGA1HMGA2HMGB1HMGN1HMGN2HSPE1IDH3AIGHG4IMUPMT1EMT1GMYH11NEBPDAP1PDIA4PFDN2PFDN6PFKPPLS3PPFIA2PRDX3PSMB2PSMD2PSMD9PTMAPTMSRPL13RPS13RPS28SERBP1SH3BGRL3SLC2A1SPRR1BSQRDLSRSF7STMN1SUMO2TMSB10TMSB4XTPM4TRIM6TUBB3ZC3H11A
Genes (57): ACTR3, AHSG, ATP6V1A, C19orf33, CALM1, CCT5, CDV3, CLTB, COX5A, DBI, EEA1, GBF1, GSTO1, GSTP1, H2BC12, HDGF, HMGA1, HMGA2, HMGB1, HMGN1, HMGN2, HSPE1, IDH3A, MT1E, MT1G, MYH11, NEB, PDAP1, PDIA4, PFDN2, PFDN6, PFKP, PLS3, PPFIA2, PRDX3, PSMB2, PSMD2, PSMD9, PTMA, PTMS, RPL13, RPS13, RPS28, SERBP1, SH3BGRL3, SLC2A1, SPRR1B, SQOR, SRSF7, STMN1, SUMO2, TMSB10, TMSB4X, TPM4, TRIM6, TUBB3, ZC3H11A
